Gene lists read by software from the paper's tables and supplementary files (Rummagene). Names were converted to human gene symbols, whatever the organism studied; row order is not kept.

Genes (2360): AADAT, AAK1, AAMDC, AARS1, ABCA4, ABCB4, ABCD1, ABCF1, ABCF2, ABHD12B, ABHD14B, ABHD16A, ABHD17C, ABI2, ABT1, ABTB3, ACAA1, ACAN, ACAP3, ACE2, ACKR1, ACO1, ACOT12, ACOX1, ACOX3, ACP7, ACSBG1, ACSS2, ACSS3, ACTC1, ACTG1, ACTN2, ACTR10, ACTR2, ACTR3, ACTRT1, ADA2, ADAM10, ADAM17, ADAM23, ADAM8, ADAMTS10, ADAMTSL3, ADAR, ADCY1, ADCY6, ADGRB3, ADGRE2, ADGRL3, ADH5, ADM, ADNP, ADRM1, ADSS2, AEBP2, AFAP1, AGAP9, AGBL5, AGMAT, AGPAT4, AGTR2, AHNAK2, AK1, AK3, AKT3, ALAS1, ALDH1A1, ALDH1A2, ALDH1L1, ALDH6A1, ALDH7A1, ALDOA, ALG10B, ALG9, ALKBH4, AMDHD1, AMH, AMIGO1, AMIGO2, AMPD2, ANAPC2, ANKRD13A, ANKRD18B, ANKRD20A1, ANKRD27, ANKRD36, ANKRD36B, ANKRD50, ANKRD65, ANKRD9, ANKS3, ANKS6, ANTXR1, ANXA1, ANXA8L1, AOX1, AP2S1, AP3S2, APCDD1L, APEX2, APLNR, APLP1, APLP2, APOBEC3C, APOL4, APOOL, APPL1, AQP11, AQP5, ARAP2, ARCN1, ARF4, ARFGAP3, ARFGEF3, ARG2, ARHGAP11B, ARHGAP17, ARHGAP32, ARHGAP35, ARHGAP40, ARHGAP44, ARHGAP8, ARHGDIG, ARHGEF35, ARHGEF37, ARHGEF39, ARHGEF40, ARHGEF5, ARHGEF7, ARID3A, ARID5A, ARL1, ARL10, ARL13B, ARL15, ARL17A, ARL6IP4, ARMC3, ARMC9, ARMH4, ARRDC3, ARSB, ARSF, ARSL, ASAP3, ASB11, ASB3, ASTL, ATAD3C, ATG4D, ATG5, ATG9A, ATP13A2, ATP13A3, ATP1A1, ATP1A4, ATP23, ATP2A3, ATP2B4, ATP5F1D, ATP5ME, ATP5MK, ATP5PB, ATP6AP1, ATP6V0E2, ATP6V1B2, ATP6V1C1, ATP8B3, ATP9A, ATP9B, ATPAF2, ATRX, ATXN7L1, AURKC, AUTS2, AVL9, AXIN1, AXL, AZIN1, B3GAT3, B4GALNT3, B4GAT1, BABAM1, BAD, BAG2, BAHCC1, BAIAP2, BAIAP3, BANP, BAX, BAZ2A, BCAS4, BCL2L2, BCL2L2-PABPN1, BCLAF1, BCORL1, BECN1, BET1L, BHLHA15, BICD2, BICRAL, BIRC3, BIRC5, BLOC1S3, BLOC1S5, BLVRA, BLZF1, BMP2, BMP2K, BMP3, BMP6, BNC2, BNIP3L, BOK, BRAP, BRCC3, BRD3, BRD3OS, BRD7, BRD9, BRI3, BRINP2, BRIX1, BRK1, BROX, BRSK2, BRWD1, BSND, BSPRY, BTAF1, BTBD1, BTBD10, BTBD16, BTBD9, BTC, BTG4, BTN2A1, BTN2A2, BTN3A1, BUB3, BZW1, C12orf57, C12orf75, C14orf39, C14orf93, C16orf89, C18orf21, C1QBP, C1QTNF1, C1QTNF4, C1R, C1S, C1orf174, C2CD2, C2orf68, C2orf72, C2orf81, C3orf38, C3orf62, C4orf51, C5, C5orf46, C6orf141, C8orf33, CA10, CA11, CA9, CAAP1, CABIN1, CABLES1, CACNA1A, CACNA1B, CAD, CADPS, CADPS2, CALM2, CALML4, CALN1, CAMK2N1, CAMKK1, CAMKMT, CAPN1, CAPN10, CAPN11, CAPN12, CAPRIN1, CAPS, CAPZA1, CARD11, CARD19, CASKIN1, CASP2, CASP3, CASP4, CASP7, CASP8AP2, CASZ1, CBFA2T3, CBLC, CC2D1B, CCAR2, CCDC102B, CCDC138, CCDC141, CCDC149, CCDC152, CCDC157, CCDC170, CCDC171, CCDC174, CCDC43, CCDC47, CCDC61, CCDC62, CCDC78, CCDC86, CCDC9, CCDC90B, CCDC91, CCDC97, CCN6, CCNB2, CCND1, CCNK, CCNL1, CCNL2, CCNYL1, CCR4, CCS, CCT6A, CD1C, CD200, CD2AP, CD300LG, CD9, CD96, CDAN1, CDC23, CDC25B, CDC42BPG, CDC42EP4, CDC45, CDC5L, CDCA7, CDCP1, CDH11, CDH26, CDH5, CDHR3, CDK10, CDK2AP2, CDK5RAP2, CDK8, CDKN1C, CDR2, CEACAM19, CEBPZ, CECR2, CELF2, CELF5, CEMIP, CENPE, CENPK, CENPP, CEP120, CEP152, CEP295, CEP295NL, CEP83, CEP85L, CEPT1, CERS4, CETN3, CFAP157, CFAP206, CFAP263, CFAP410, CFLAR, CGB7, CGGBP1, CHAC2, CHAF1A, CHAF1B, CHCHD2, CHCHD6, CHD9, CHMP2B, CHMP6, CHORDC1, CHRNA4, CHRNA5, CHST11, CHST13, CHST4, CHSY3, CHTF8, CIB1, CIPC, CIRBP, CIRSR, CIT, CITED4, CKMT2, CLCN2, CLCN7, CLDN10, CLDN12, CLDN20, CLDN3, CLDN5, CLEC4A, CLEC7A, CLGN, CLIP3, CLMP, CLN5, CLPSL2, CLU, CLVS1, CMBL, CMSS1, CMYA5, CNIH4, CNMD, CNN2, CNNM4, CNTFR, CNTNAP1, CNTNAP3B, CNTRL, COA3, COA4, COG5, COG6, COG8, COL10A1, COL11A1, COL11A2, COL14A1, COL20A1, COL2A1, COL4A5, COL4A6, COL5A1, COL6A3, COLEC11, COLEC12, COLQ, COMTD1, COPA, COPE, COPRS, COPS2, COPS8, COQ3, COQ4, COQ8B, CORO2A, COTL1, COX17, COX18, COX4I1, COX5A, COX6A2, COX6C, COX7B, COX8C, CPA2, CPA5, CPB1, CPED1, CPNE3, CPNE6, CPSF3, CPSF4L, CPSF6, CPT1B, CR1, CRB2, CREB1, CREB3, CREB3L4, CREBBP, CREBL2, CRELD1, CREM, CRISPLD2, CRMP1, CROCC, CRTAP, CRYAA, CRYAB, CRYBG3, CRYGN, CRYGS, CRYL1, CSNK2A3, CSPP1, CSRNP1, CSRP1, CSTA, CSTF1, CSTF2, CTCF, CTSK, CTSV, CTSZ, CTU1, CUEDC1, CUEDC2, CUL2, CWC22, CWF19L1, CXADR, CXXC4, CXXC5, CYB5D2, CYB5R3, CYLD, CYP20A1, CYP27A1, CYP27B1, CYP27C1, CYP2A7, CYP2C8, CYP4V2, CYSTM1, CYTL1, CYYR1, CZIB, DAAM1, DAG1, DAO, DBH, DBP, DCAF4, DCAF4L1, DCHS1, DCHS2, DCLRE1A, DCLRE1B, DCPH1, DCTN4, DCUN1D5, DDB1, DDIT4, DDRGK1, DDX39B, DDX47, DDX55, DDX59, DECR1, DEDD2, DENND2A, DEPTOR, DERL2, DES, DGAT1, DGKA, DGKK, DHDDS, DHFR, DHRS7B, DHRS7C, DHTKD1, DIDO1, DIP2A, DIPK1C, DIS3, DLG1, DLGAP2, DLGAP5, DLK1, DLL3, DMAP1, DMBX1, DMC1, DMGDH, DMPK, DMRTA1, DNAAF1, DNAAF19, DNAAF2, DNAAF9, DNAH14, DNAJA1, DNAJB6, DNAJC13, DNAJC14, DNAJC18, DNAJC8, DNASE1L1, DNM3, DNMT3B, DNTTIP1, DOC2A, DOCK10, DOCK6, DOCK9, DOHH, DOK1, DOK6, DONSON, DPM1, DPP9, DPY19L1, DR1, DRAXIN, DRC4, DRC8, DRICH1, DSC2, DSCC1, DTL, DTNB, DTWD1, DTX3L, DTYMK, DUSP2, DUSP22, DUSP28, DVL1, DYNAP, DYNC1I1, DYNLL2, DYNLT3, DYRK2, DZIP1, E2F1, E2F2, E4F1, EBPL, ECD, ECE2, ECSIT, EEF1D, EEF1E1, EFCAB14, EFHB, EFHC1, EFHD2, EFNA3, EFR3A, EIF1, EIF2AK4, EIF2B3, EIF4EBP1, EIF5B, ELAC1, ELAPOR2, ELFN2, ELMO3, ELOC, ELOVL1, EME1, EMID1, EMILIN3, EN2, ENDOG, ENKUR, ENOSF1, ENPP5, ENPP6, EPC2, EPCAM, EPHA3, EPHB4, EPHX1, EPOP, EPS8L1, EPS8L2, ERAL1, ERBB2, ERBIN, ERC2, ERCC1, ERCC2, ERG, ERGIC2, ERICH6B, ERLIN2, ERO1B, ERVV-1, ESS2, ESYT1, ETFBKMT, ETV5, EVI5L, EXOC6, EXOC7, EXOC8, EXTL2, EYA2, F2RL1, F8A3, FAAH, FAAP100, FAIM2, FAM110A, FAM110B, FAM110C, FAM111A, FAM117A, FAM120A, FAM120AOS, FAM133B, FAM151A, FAM168B, FAM181A, FAM217A, FAM227B, FAM234A, FAM47E, FAM50A, FAM53B, FAM9C, FAN1, FANCE, FANCL, FANCM, FARSB, FASN, FAU, FAXDC2, FBH1, FBLN7, FBP1, FBXL13, FBXL19, FBXL22, FBXL7, FBXO17, FBXO25, FBXO3, FBXW5, FBXW7, FCGBP, FCHSD1, FCMR, FCN3, FDPS, FDXR, FER1L6, FERMT2, FES, FGF1, FGF14, FGF4, FGF8, FGFR3, FGFR4, FHIP2A, FIBIN, FIRRM, FKBP11, FKBP4, FLNB, FLOT1, FLRT3, FMNL1, FMO1, FMO4, FMR1, FN1, FNDC3B, FNIP2, FNTA, FNTB, FOXB2, FOXD1, FOXD3, FOXG1, FOXK2, FOXS1, FRA10AC1, FRG2C, FRMPD3, FRYL, FSTL1, FTSJ3, FUNDC2, FUT2, FYB1, FYRD1, FZD2, FZR1, G6PC1, GABARAPL1, GABRG2, GABRR3, GAD2, GADD45G, GALNT12, GALNT15, GALNT3, GALNT9, GAPT, GAS2, GAS2L1, GAS2L2, GATAD1, GATD1, GBE1, GCC2, GCNT1, GDF3, GDPD1, GDPD3, GEM, GEMIN5, GEMIN6, GFM1, GFPT2, GGCT, GGCX, GGH, GGN, GGT1, GIGYF1, GIGYF2, GIMAP4, GINS2, GIPC3, GJA9, GJB1, GJB2, GJC2, GJC3, GJD4, GLB1L2, GLDC, GLG1, GLIPR1, GLP1R, GLT1D1, GLYATL1, GMDS, GMFB, GMIP, GMPR2, GNAI2, GNAZ, GNB4, GNE, GNG10, GNG12, GNG4, GNL2, GNRH1, GOLGA6L4, GOLGA6L9, GOLIM4, GPATCH3, GPATCH8, GPC1, GPC4, GPC5, GPHA2, GPR107, GPR108, GPR26, GPR50, GPR63, GPRC5B, GPRC5C, GPSM1, GPX8, GRAMD4, GREB1, GREM2, GRHL1, GRIK5, GRK2, GRK3, GRM7, GRPR, GRSF1, GSAP, GSDMC, GSDME, GSPT2, GSTA4, GSTM4, GSTO2, GTF2A1, GTF2F1, GTF2H1, GTF2I, GTF2IRD2B, GTF3C3, GTF3C4, GTPBP10, GUCA1B, GYS2, GZF1, H1-5, H2AC11, H2AC13, H2AC25, H2AX, H3C2, H3C7, H4C2, H4C9, HACD2, HACD4, HARBI1, HAS1, HAS2, HCN4, HDAC10, HDAC7, HDDC3, HEATR1, HECTD3, HECW2, HEG1, HEMK1, HERC1, HERC6, HES5, HEXIM2, HEY1, HGS, HGSNAT, HINT3, HLA-B, HLA-DMA, HLA-DMB, HMG20A, HMGA1, HNMT, HNRNPA1L3, HNRNPC, HOXA10, HOXA3, HOXA4, HOXA6, HOXA9, HOXB4, HOXB5, HOXB6, HOXB7, HOXB8, HOXB9, HOXC10, HOXC6, HOXC9, HOXD3, HOXD4, HOXD8, HPD, HPN, HRAS, HRH2, HRK, HS1BP3, HS2ST1, HS3ST3A1, HSD11B1, HSD11B1L, HSD11B2, HSD17B6, HSD3B7, HSF1, HSPA1B, HSPA1L, HSPA4, HSPB8, HSPD1, HTATSF1, HTR1A, HTR3C, IBA57, IBSP, IDUA, IER2, IER3, IFITM1, IFITM2, IGFBP3, IGSF10, IGSF5, IK, IKBIP, IKZF5, IL12A, IL17B, IL17RD, IL18, IL23R, IL4I1, ILDR1, ILDR2, ILF3, ILRUN, IMMP1L, IMP4, IMPA1, INA, INO80, INO80B, INO80D, INSYN1, INTS13, INTS6L, IP6K1, IPMK, IPPK, IRF3, IRF7, IRGQ, IRS1, IRX1, IRX2, IRX3, ISCA1, ISOC2, ITGA5, ITGAD, ITGB1BP2, ITGB4, ITK, ITLN2, ITSN1, IZUMO2, JAK3, JAKMIP3, JMJD1C, JMJD6, JUN, KANK1, KANK3, KATNAL2, KAZN, KBTBD12, KCNA2, KCNA5, KCNB1, KCNC4, KCND3, KCNJ15, KCNJ3, KCNK15, KCNMA1, KCNMB1, KCNN1, KCNT1, KCTD10, KCTD12, KCTD14, KCTD16, KCTD6, KHDC1, KHDC4, KHSRP, KIAA0040, KIAA1217, KIAA1549L, KIF12, KIF13B, KIF14, KIF15, KIF18B, KIF21A, KIZ, KLC1, KLF13, KLF14, KLF6, KLHL20, KLHL21, KLHL26, KLHL27, KLHL29, KLHL4, KLHL5, KLK10, KLK4, KLK7, KLRG2, KMT2B, KNL1, KRABD2, KRAS, KRT19, KSR1, KSR2, KXD1, L1CAM, L3MBTL1, LAMTOR5, LARGE2, LARP1, LARS1, LAT2, LCA5, LCE2A, LCK, LCOR, LDB1, LDHB, LDLRAD3, LDLRAP1, LENG1, LFNG, LGALS4, LHX4, LIF, LILRB3, LIMA1, LIMK1, LIMS4, LIN54, LIX1, LMBR1L, LMBRD1, LMO2, LMX1B, LONP1, LPAR3, LRATD1, LRP11, LRP2BP, LRP4, LRRC2, LRRC37B, LRRC4, LRRC70, LRRC74B, LRRC8D, LRRCC1, LRRN4, LRRTM3, LSG1, LSMEM1, LTB, LTK, LUC7L2, LYPD3, LYPLA2, LYPLAL1, LYSMD2, M6PR, MACC1, MACROH2A1, MAD2L1, MAGEB3, MAGEE1, MAGEH1, MAGIX, MAMDC4, MAN2B2, MAP1LC3B, MAP2K4, MAP3K21, MAP3K8, MAP4K2, MAP7D2, MAP9, MAPK11, MAPK7, MAPK8, MAPK8IP1, MAPKBP1, MAPT, MATN1, MAX, MBD2, MBP, MCCC2, MCFD2, MCM2, MCM7, MCTS2, MDK, MDM2, MED11, MED20, MED29, MED30, MED6, MEGF9, MEIG1, MEIS2, MEN1, MESD, MESP2, MEST, METTL13, METTL21A, METTL22, METTL9, MEX3C, MFGE8, MGAT4C, MGMT, MICA, MID1, MID2, MIF, MIMS2, MINAR1, MINDY2, MINDY3, MINK1, MIOX, MIP, MKS1, MLIP, MLLT3, MMAA, MMP15, MMP23B, MNS1, MOB3A, MOB3B, MOB3C, MOCS2, MOSMO, MPHOSPH9, MPLKIP, MPPED1, MPRIP, MPV17, MPZL1, MRFAP1, MROH8, MRPL16, MRPL21, MRPL24, MRPL28, MRPL33, MRPL39, MRPL51, MRPS12, MRPS2, MRPS22, MRPS24, MRPS5, MSMO1, MT1E, MT1X, MTA3, MTCL1, MTCL3, MTERF4, MTHFD2, MTHFD2L, MTHFR, MTMR1, MTMR7, MTPN, MTSS1, MTUS1, MTX2, MUC3A, MUL1, MUSK, MVD, MYADML2, MYCL, MYCN, MYL10, MYO19, MYO1H, MYO5A, MYO6, MYZAP, MZT2B, N4BP1, NABP1, NACC2, NADK, NAGS, NAP1L2, NARS1, NARS2, NAT14, NAXE, NBAS, NBEAL1, NBEAL2, NBPF12, NBPF8, NCAPG2, NCBP3, NCK1, NCOA3, NDC80, NDN, NDOR1, NDP, NDST1, NDUFA1, NDUFA10, NDUFA13, NDUFAF5, NDUFB6, NDUFS4, NDUFS7, NECAB1, NECAB3, NECTIN4, NEK10, NEK8, NEU3, NEUROG3, NF1, NFE2, NFKBIA, NFKBIE, NFKBIZ, NFX1, NFYB, NGLY1, NHS, NIBAN3, NIPAL2, NKD2, NKPD1, NKX2-3, NKX3-1, NLE1, NLK, NMI, NMT1, NMT2, NOA1, NOD1, NOL6, NOL9, NOP14, NOP58, NOS2, NOX1, NOXRED1, NPC1L1, NPIPA7, NPIPB3, NPIPB4, NPIPB8, NPLOC4, NPM1, NPM3, NPRL2, NPTXR, NR2C2AP, NR3C1, NRXN2, NSD2, NSUN6, NT5DC1, NTRK2, NUCB2, NUCKS1, NUDC, NUDT13, NUDT18, NUDT8, NUDT9, NUFIP2, NUMA1, NUMB, NUP62, NUP98, NUTF2, NXF1, NXN, NXNL2, NXPH3, NXPH4, NXT2, NYNRIN, OAF, OAZ2, OBP2B, ODAD1, ODF2, ODF2L, OFD1, OGFR, OGG1, OLFM1, OLFML2B, OLIG3, OPALIN, OPLAH, OPN1SW, OR52A1, OR6K6, ORC3, ORMDL1, ORMDL2, OSBP, OTOL1, OTUD4, OTUD7A, OTUD7B, OVOL1, OXA1L, OXTR, P2RY1, P2RY14, P2RY8, PABPC5, PACS1, PADI2, PAFAH1B2, PAFAH2, PALM2AKAP2, PAM, PANK2, PANO1, PANX1, PAPOLA, PAPOLG, PARL, PARN, PARP10, PARP14, PARPBP, PATE1, PAXIP1, PBX2, PBX4, PCBP3, PCBP4, PCDHA12, PCDHA3, PCDHB1, PCDHB11, PCDHB13, PCDHGA9, PCDHGC4, PCF11, PCP2, PCSK5, PCTP, PCYOX1, PCYT1B, PDCD2L, PDE12, PDE1C, PDE4D, PDE5A, PDE6B, PDE6G, PDGFC, PDGFRA, PDHB, PDIA2, PDIA6, PDK4, PDLIM5, PDSS2, PDZD7, PEBP1, PEBP4, PELO, PER1, PER3, PET117, PEX10, PEX19, PEX3, PFDN1, PGA4, PGAP2, PGBD1, PGBD4, PGCKA1, PGGHG, PGM5, PHACTR1, PHACTR2, PHETA2, PHF14, PHPT1, PHTF1, PIAS3, PIEZO1, PIGA, PIGL, PIGM, PIGU, PIGX, PIH1D1, PIK3AP1, PIK3R1, PIMREG, PINK1, PIP5KL1, PITX1, PJA1, PKD1, PKD2, PKHD1L1, PKIA, PKM, PLA2G1B, PLA2G7, PLAAT1, PLAC1, PLAGL2, PLBD1, PLCB1, PLCD1, PLD5, PLD6, PLEC, PLEKHD1, PLK1, PLK2, PLK4, PLOD3, PLPP7, PLPPR3, PLXDC2, PLXNA4, PLXNB3, PLXND1, PMEPA1, PMF1-BGLAP, PMFBP1, PMP22, PNMA8A, PNPLA5, PNRC2, POGZ, POLDIP3, POLE, POLE3, POLM, POLR1C, POLR1F, POLR2B, POLR2G, POLR2J, POLR2J2, POLR2L, POLR3D, POLR3F, POLR3H, POLR3K, PORCN, POT1, POU2F2, POU3F2, PP2D1, PPFIA2, PPIB, PPIC, PPM1A, PPM1F, PPP1R10, PPP1R12C, PPP1R13L, PPP1R37, PPP1R3C, PPP1R3D, PPP2CB, PPP2R3B, PPP3CA, PPP3CB, PPP4R1, PPP4R2, PPP6C, PPP6R1, PPT2, PPTC7, PQBP1, PRDM5, PRDX3, PRELP, PRH1, PRKAG1, PRKAR1A, PRKCA, PRMT2, PRMT9, PRODH, PROSER1, PROX1, PRPF19, PRPF31, PRPF4, PRPF6, PRPS1, PRPSAP2, PRR15, PRR16, PRR3, PRR5-ARHGAP8, PRRC2C, PRRG4, PRRT1, PRSS51, PSAPL1, PSD2, PSD3, PSEN2, PSMC3IP, PSMD11, PSMD3, PSMD9, PSORS1C2, PTBP3, PTCD2, PTCD3, PTDSS2, PTGES, PTGES3, PTGR3, PTGS1, PTHLH, PTMS, PTP4A1, PTPN1, PTPRA, PTRH1, PTS, PUM1, PUM2, PUS10, PUS7L, PXDNL, PXN, PYCR3, PYGL, PYY, QSER1, RAB12, RAB18, RAB21, RAB25, RAB33B, RAB43, RAB4B, RABEPK, RABGAP1, RABGAP1L, RABL2A, RABL6, RAC2, RAD17, RAD21, RAD23B, RAD51AP1, RADIL, RALBP1, RALGAPB, RALGPS2, RANBP3L, RAP1GAP, RAP2C, RAPGEF5, RAPH1, RARRES2, RASAL1, RASGEF1A, RASIP1, RASSF3, RBIS, RBM10, RBM11, RBM34, RBM39, RBM6, RBMS1, RC3H1, RDH16, RDX, REEP4, REG1A, RER1, RFK, RFPL2, RFX8, RGPD5, RGS16, RGS20, RGS22, RGS3, RHBDD2, RHBDL1, RHCE, RHEBL1, RHO, RHOQ, RHOT2, RHOU, RILPL2, RIMBP3C, RIOK2, RIOK3, RIPOR3, RMDN3, RMI2, RMND5B, RNASEH2C, RND2, RND3, RNF114, RNF145, RNF181, RNF216, RNF217, RNF38, RNF4, RNF40, RPE, RPF1, RPL10, RPL10A, RPL13A, RPL18A, RPL23A, RPL7A, RPRD2, RPRM, RPS23, RPS25, RPS27, RPS4X, RPS5, RPS6KA4, RPS6KB2, RPS7, RPUSD2, RRAS, RRAS2, RRH, RRP36, RRP7A, RSL1D1, RSL24D1, RSPH4A, RSPRY1, RTBDN, RTF1, RTKN, RTL9, RUNDC1, RUNX1T1, RWDD3, RXRG, S1PR3, SAE1, SALL3, SALL4, SAMD12, SAMSN1, SAP130, SAPCD2, SAR1A, SART3, SATB2, SAV1, SAXO4, SAYSD1, SBDS, SBF2, SCAMP4, SCAP, SCARB2, SCARF1, SCARF2, SCFD1, SCUBE3, SCYL1, SDC1, SDF2L1, SDR39U1, SDR42E2, SEC11A, SEC14L2, SEC16B, SEC23IP, SEC24B, SEC61A1, SELE, SELENOF, SELENOH, SELENOM, SELENOP, SEMA4F, SERAC1, SERINC5, SERP2, SERPINA10, SERPINA11, SERPINB8, SETD2, SETMAR, SETSIP, SF3B2, SFMBT1, SFMBT2, SFXN2, SGCE, SGSM1, SGTA, SH2D4A, SH3BP5, SH3GL1, SH3RF3, SHC3, SHC4, SHFL, SHMT2, SIK2, SIMC1, SIPA1L1, SIX1, SLC13A3, SLC13A4, SLC14A2, SLC16A1, SLC16A2, SLC16A8, SLC16A9, SLC18B1, SLC19A2, SLC1A3, SLC20A1, SLC25A12, SLC25A19, SLC25A21, SLC25A23, SLC25A27, SLC25A29, SLC25A42, SLC25A43, SLC25A46, SLC25A6, SLC27A5, SLC29A2, SLC2A13, SLC2A6, SLC30A1, SLC30A2, SLC30A3, SLC30A4, SLC35B2, SLC35D4, SLC35E2B, SLC35E4, SLC35F5, SLC35G1, SLC37A4, SLC38A10, SLC3A2, SLC44A1, SLC46A1, SLC47A1, SLC49A3, SLC4A10, SLC4A2, SLC4A7, SLC5A6, SLC60A1, SLC6A13, SLC7A11, SLC7A8, SLC8B1, SLC9A8, SLCO1A2, SLFN13, SLITRK6, SLU7, SMAD1, SMAD4, SMAD5, SMARCC2, SMC2, SMC4, SMG6, SMIM1, SMIM10L2B, SMIM12, SMN2, SMURF2, SNAI3, SNAPC5, SNCAIP, SNRPC, SNRPD1, SNRPD2, SNRPF, SNX25, SNX30, SNX8, SOCS2, SON, SORBS3, SORCS1, SOS2, SOSTDC1, SOWAHB, SOWAHD, SOX10, SP1, SP6, SPA17, SPACA6, SPAG16, SPANXN3, SPART, SPATA13, SPATA18, SPATA46, SPCS3, SPECC1L, SPI1, SPIDR, SPMIP4, SPOCK1, SPRY1, SPRY3, SPTAN1, SPTBN1, SREK1, SRGAP3, SRP54, SRP68, SRPK2, SRRD, SRSF1, SRSF10, SRSF9, SSBP2, SSH2, SSH3, SSNA1, SSRP1, SSU72, SSX5, ST14, ST8SIA5, STAB1, STAM2, STAMBPL1, STARD4, STC2, STEAP2, STIL, STIM1, STK17B, STK40, STMN3, STN1, STRADA, STRN3, STX17, STX2, STXBP6, STYX, SUCO, SULT1A1, SUMO2, SUPT20H, SUSD4, SUSD5, SUV39H1, SWI5, SWSAP1, SWT1, SYDE1, SYF2, SYK, SYT17, SYT9, SZRD1, SZT2, TAB2, TACR2, TAF1, TAF1D, TAF3, TAF4B, TAF8, TAGLN, TANC2, TAOK2, TAOK3, TARS3, TBC1D15, TBC1D17, TBC1D19, TBC1D26, TBC1D32, TBC1D3C, TBC1D3D, TBC1D4, TBCD, TBCEL, TBK1, TBL2, TBP, TBX2, TBX22, TBXA2R, TC2N, TCAF1, TCF25, TCF4, TCHP, TDRD7, TDRKH, TEAD1, TECRL, TEFM, TET1, TEX10, TEX26, TFB2M, TFPI2, TFPT, TGFB1I1, TGFB3, TGFBR2, TGFBRAP1, THAP2, THAP7, THBS3, THEMIS2, THNSL2, THRB, THTPA, THY1, TIAL1, TIGD3, TIGD7, TIMM10, TIMM10B, TIMM13, TIMP3, TINAGL1, TIPE3, TLCD5, TLE1, TLK2, TLN2, TLR6, TLR8, TM2D2, TM2D3, TMC1, TMC6, TMC7, TMED3, TMED7-TICAM2, TMEM102, TMEM120A, TMEM130, TMEM131L, TMEM14B, TMEM150A, TMEM163, TMEM185A, TMEM191C, TMEM200A, TMEM208, TMEM217, TMEM219, TMEM230, TMEM25, TMEM254, TMEM256, TMEM39B, TMEM41B, TMEM42, TMEM51, TMEM52, TMEM59L, TMEM68, TMEM80, TMEM86B, TMIGD3, TMPRSS11A, TMPRSS2, TMSB15A, TMT1B, TMTC1, TMTC4, TMX4, TNFRSF1B, TNFSF11, TNIP1, TNK2, TNNT3, TNR, TNRC6C, TNXB, TOB1, TONSL, TOP1MT, TOR1AIP2, TOX, TP53BP2, TP63, TPCN2, TPH2, TPI1, TPPP, TPPP2, TPRKB, TPRN, TRA2A, TRAF2, TRAF6, TRAPPC13, TRAPPC3, TRAPPC6A, TRAPPC9, TRIM2, TRIM41, TRIM46, TRIM68, TRIML2, TRIP10, TRIP12, TRMT13, TRMU, TRNP1, TRPC3, TRPC5, TSGA10, TSPAN3, TST, TTC28, TTC4, TTC5, TTC9C, TTF1, TTI1, TTL, TTLL5, TTPA, TTYH1, TUB, TUBB4A, TUBB8B, TUBE1, TUBG2, TUBGCP4, TULP4, TVP23B, TXLNG, TYW1, U2AF1, U2SURP, UBA2, UBALD1, UBE2D3, UBE2D4, UBE2E3, UBE2F, UBE2G2, UBE2H, UBE2L3, UBE2M, UBE2N, UBE2Q1, UBE2V2, UBE4B, UBFD1, UBN2, UBP1, UBR3, UBR4, UBR7, UBTD1, UBXN11, UBXN6, UFC1, UFSP1, UHRF1, UNC119B, UNC5A, UNC5B, UNC93B1, UQCC5, UQCRC1, URB1, URGCP, USP13, USP19, USP20, USP26, USP34, USP35, USP49, USP50, VAMP2, VAMP4, VAMP5, VAPA, VASH2, VAV2, VDAC3, VEZT, VHL, VIPR1, VN1R5, VPS13A, VPS35L, VPS53, VPS54, VSIG10L, VSNL1, VWA1, VWA3A, VWF, WAPL, WARS1, WARS2, WAS, WASF3, WASHC1, WBP11, WDR17, WDR18, WDR27, WDR35, WDR36, WDR37, WDR54, WDR7, WDR72, WDR81, WDR82, WFDC13, WSB1, WSCD2, WWC2, WWP2, XBP1, XPO6, XRCC4, XRCC5, XRN1, YAE1, YME1L1, YTHDC2, ZBED11, ZBED4, ZBED5, ZBTB17, ZBTB22, ZBTB24, ZBTB38, ZBTB42, ZBTB47, ZBTB8A, ZC3H13, ZC3H6, ZCCHC7, ZDHHC12, ZDHHC16, ZDHHC19, ZDHHC8, ZFP37, ZFP90, ZFTA, ZFTRAF1, ZFYVE19, ZHX1, ZKSCAN1, ZKSCAN7, ZMIZ2, ZMPSTE24, ZMYM1, ZMYM4, ZMYM5, ZMYM6, ZMYND15, ZNF132, ZNF134, ZNF14, ZNF142, ZNF16, ZNF160, ZNF174, ZNF19, ZNF195, ZNF200, ZNF202, ZNF212, ZNF25, ZNF26, ZNF267, ZNF274, ZNF286A, ZNF300, ZNF304, ZNF318, ZNF333, ZNF347, ZNF354C, ZNF358, ZNF385B, ZNF391, ZNF408, ZNF419, ZNF429, ZNF43, ZNF461, ZNF462, ZNF469, ZNF48, ZNF480, ZNF485, ZNF506, ZNF516, ZNF518B, ZNF543, ZNF546, ZNF551, ZNF554, ZNF565, ZNF578, ZNF587, ZNF593, ZNF598, ZNF607, ZNF615, ZNF621, ZNF623, ZNF626, ZNF653, ZNF654, ZNF664, ZNF674, ZNF691, ZNF7, ZNF700, ZNF704, ZNF724, ZNF737, ZNF740, ZNF765, ZNF768, ZNF782, ZNF804A, ZNF821, ZNF829, ZNF84, ZNF841, ZNF860, ZNF883, ZNF888, ZNFX1, ZNRF2, ZNRF3, ZSCAN31, ZSWIM7, ZSWIM9, ZXDC
Column: DataSheet2.XLSX-7-MCTS1
Caption: Click here for additional data file

Genes (69): ADA2, AFF2, AGAP1, ANKRD10, ATP2B4, ATP6V0E2, C1orf21, CCDC28B, CD99, CDKN1A, CHAF1B, CHODL, COL4A5, CTNND1, DTNA, EID1, ERC1, GABRA1, GHR, GSTO2, HBQ1, HLA-B, HTRA2, INTS10, ITPRIP, LEPR, LGALS3BP, LPIN3, LPP, MGAT4A, MID1, MPPED1, MTLN, MYADM, MYOZ3, NACC1, NBPF12, NDNF, NPIPB15, OLFM2, PCDH8, PDE4D, POSTN, PTGER3, PTTG1, PWP2, RAB7A, REST, RMDN2, RYR3, SACK1G, SAMSN1, SFMBT2, SH2D5, SLN, SMIM26, SPINK9, TCEAL4, TCEAL9, TMEM200A, TMSB15B, TP53INP2, TRIM5, TTC33, VSIG1, WIPI1, ZNF114, ZNF208, ZNF37A
Column: DataSheet2.XLSX-8-ISYNA1
Caption: Click here for additional data file

Genes (769): AASS, ABCG2, ACAA2, ACBD7, ACSF2, ACSS1, ACTA2, ACTL6A, ADA, ADAM29, ADAMTS1, ADAMTS12, ADAMTS19, ADGRV1, AEBP1, AGTRAP, AIF1L, AJUBA, AK4, AKNA, ALPK2, ALPL, ANGPT1, ANGPTL2, ANLN, ANP32E, ANTXR1, ANTXR2, ANXA2, ANXA5, APC, APELA, APLP1, AR, ARHGAP11A, ARHGEF39, ASF1B, ASPM, ATAD2, ATOH8, ATP1A2, AUNIP, AURKA, AURKB, AXL, B3GNT9, BACE2, BAIAP3, BCAN, BCL2L12, BCOR, BIRC5, BLM, BMAL2, BMP7, BMPR1B, BOC, BORA, BRCA1, BRCA2, BRIP1, BUB1B, C1QL4, C1orf226, C6orf141, CA14, CA2, CA4, CAMTA1, CAPN9, CASP7, CBX2, CCDC102A, CCDC150, CCDC69, CCDC8, CCDC80, CCN1, CCN2, CCNA2, CCNB1, CCNB2, CCND1, CCNE2, CD302, CD44, CD74, CD9, CDC14A, CDC20, CDC25C, CDC45, CDC6, CDCA2, CDCA5, CDCA7, CDCA7L, CDCA8, CDK1, CDK2, CDK6, CDT1, CDX4, CELSR1, CENPA, CENPE, CENPF, CENPK, CENPM, CENPN, CENPU, CEP55, CERCAM, CHAF1A, CHD7, CHEK2, CHST14, CHST3, CHST6, CKAP2, CKAP2L, CKS1B, CKS2, CLDN5, CLIC1, CLSPN, CMKLR2, CMTM7, COL27A1, COL2A1, COL3A1, COL4A1, COL4A5, COL4A6, COL5A1, COLEC12, CPXM1, CRABP2, CRYBA1, CSF1, CTCFL, CTDSP1, CTNNA1, CTNNAL1, CTSV, CTSZ, CTXND1, CUBN, CXCL12, CYBRD1, CYP26A1, CYP27A1, CYP2C8, CYYR1, DAZL, DBX2, DDIAS, DEPDC1, DEPDC1B, DGCR6, DHFR, DHRS3, DIAPH3, DLGAP5, DNMT3B, DOCK5, DOCK6, DPPA4, DSCC1, DTL, E2F1, E2F2, E2F7, E2F8, ECE1, ECT2, EDA2R, EDNRB, EFCAB13, EFCC1, EFEMP1, EFNA3, EFNA4, EFS, EGFLAM, EGR2, EHHADH, ELAPOR2, ELF1, EME1, EMP2, ENO3, ENOSF1, ENPEP, ENPP1, ENPP2, EPB41L2, EPHA2, EPHB4, ERCC6L, ESCO2, ESPL1, EVA1A, EVC, EVC2, EXO1, F3, FABP7, FAM111A, FAM111B, FAM181A, FAM89A, FANCA, FANCD2, FANCI, FBLN1, FBN2, FBXO5, FCGRT, FEN1, FERMT1, FGF18, FGFR1, FGFR2, FGFR3, FGFRL1, FIGNL2, FKBP10, FKBP5, FLVCR2, FOXB1, FOXH1, FOXJ1, FOXM1, FOXO4, FREM1, FRRS1, FSIP2, FST, FSTL1, FXYD5, FYCO1, FZD2, FZD6, GABRA3, GALM, GAS1, GAS2, GASK1A, GBX1, GBX2, GDPD2, GIMAP4, GINS1, GINS2, GINS4, GJA1, GJC1, GLI1, GLI2, GMNN, GNG11, GNG5, GPNMB, GPSM2, GPX1, GPX8, GREB1, GREB1L, GRWD1, GSTM1, GSX1, GTSE1, GYPC, H1-5, H2AC11, H2AC13, H2AC20, H2AX, H2BC11, H2BC12, H2BC12L, H2BC13, H2BC18, H2BC26, H2BC5, H2BW2, H3C12, H3C13, HASPIN, HAUS4, HAUS8, HDGF, HEG1, HELLS, HES1, HES5, HEYL, HJURP, HK2, HLA-DMB, HLA-DOA, HLA-E, HMCN1, HMG20B, HMGA2, HMGB2, HMMR, HOXA1, HOXA2, HOXA3, HOXB2, HOXB3, HOXB4, HOXD3, HS3ST3A1, HSPG2, HTR1A, HTR1D, ID1, ID3, ID4, IFI44L, IGDCC3, IGF2BP1, IGF2BP3, IGFBP4, IKZF1, IL4R, ILDR2, IMPA2, INAVA, INF2, INPPL1, IP6K3, IQGAP2, IQGAP3, IRF7, IRX1, IRX2, IRX3, IRX5, IRX6, ITGA2, ITGA5, ITGB5, ITM2A, KANK2, KCNJ8, KCNK5, KCNK9, KCNMB4, KCTD9, KDM7A, KHNYN, KIAA1755, KIF11, KIF14, KIF15, KIF18A, KIF18B, KIF20A, KIF20B, KIF22, KIF23, KIF24, KIF2C, KIF4A, KIFC1, KLHL4, KNL1, L1TD1, LAMA1, LAMA4, LAMB1, LAMB2, LAMC1, LBX1, LCAT, LCTL, LDLRAP1, LFNG, LGR4, LHFPL6, LIN28A, LIN9, LIPG, LITAF, LMNB1, LMX1B, LPAR3, LPAR6, LPIN3, LRAT, LRIG1, LRIG3, LRP4, LRRC61, LSR, LTBP1, MAD2L1, MAGEE1, MAMDC2, MAP1LC3C, MAP3K20, MC4R, MCM10, MCM2, MCM3, MCM5, MCM6, MCM7, MDK, MELK, METRN, MFAP2, MFGE8, MFNG, MGME1, MGST1, MIS18A, MIS18BP1, MKI67, MMRN1, MOB3B, MOV10, MSN, MT1X, MTFR2, MTMR10, MTTP, MXRA8, MYB, MYBL1, MYBL2, MYCBP, MYCL, MYCN, MYL9, MYO10, MYO15B, MYO1E, NCAPD2, NCAPG, NCAPG2, NCAPH, NDC80, NDE1, NDNF, NEIL3, NEK2, NEMP1, NES, NET1, NEUROG1, NFATC4, NFKB2, NGFR, NHERF1, NHLH1, NHSL1, NID1, NKAIN4, NKD1, NKX6-1, NLRP2, NMU, NOTCH1, NOTCH2, NOTCH3, NPPC, NR6A1, NRARP, NTNG1, NTRK1, NTSR1, NUAK2, NUF2, NUSAP1, NXPH2, OAF, ODAD2, OIP5, OLFM2, OLFML2B, OLFML3, OLIG3, ONECUT1, ORC1, ORC6, OTX2, P2RX3, PABPC4L, PAICS, PAK4, PALD1, PALS1, PAPLN, PARP1, PARP14, PARP4, PARPBP, PAX2, PAX3, PAX5, PAX7, PBK, PBXIP1, PCDH10, PCDH18, PCDHA2, PCDHB15, PCLAF, PCNA, PCP4L1, PCSK9, PDE2A, PDGFD, PDGFRB, PDPN, PHF21B, PHLDB2, PHOX2A, PHOX2B, PIEZO2, PIF1, PIMREG, PKIA, PKN3, PLA2G3, PLA2G4A, PLBD1, PLCD1, PLD6, PLEKHA4, PLIN2, PLK1, PLSCR1, PMEL, POLD1, POLE, POLQ, POLR3G, PON2, POU3F2, POU3F3, POU4F1, POU5F1, PPP2R1B, PRC1, PRDM16, PRDM5, PRELID2, PREX1, PREX2, PRKD2, PRKD3, PRODH, PROM1, PROX1, PRR11, PRR5L, PRSS35, PRTG, PSAT1, PSKH1, PSRC1, PTBP1, PTCH1, PTCHD1, PTPN13, PTPRG, PTTG1, PYGL, QNG1, QPRT, RAB13, RAB34, RAD51, RAD51AP1, RAD54L, RARRES2, RASA4, RBM38, RBM43, RBP4, RCC2, RCOR2, REEP1, REEP3, RFTN2, RFX4, RGS20, RGS5, RHBDL3, RHD, RIPOR3, RMI2, RNF212, ROBO3, ROR2, RREB1, RRM2, RTKN2, RTN1, RTN4RL1, S100A13, S1PR1, S1PR3, SACK1D, SALL3, SALL4, SAMSN1, SCARA3, SCML2, SCN9A, SDC4, SELENBP1, SEMA3A, SERPINA5, SERPING1, SERPINH1, SFRP1, SGO1, SGO2, SH3BP1, SHANK1, SHCBP1, SHE, SHISA3, SHMT1, SHOX2, SINHCAF, SIX5, SKA1, SKA3, SKIDA1, SLC12A4, SLC15A3, SLC16A1, SLC1A3, SLC1A5, SLC2A1, SLC2A10, SLC2A4, SLC35D2, SLC39A1, SLC39A8, SLC43A3, SLC45A3, SLC6A16, SLC6A2, SLC6A5, SLFN11, SLFN12, SLFN13, SMC4, SMIM43, SMO, SMOC1, SNCG, SNX33, SOX13, SOX21, SOX3, SOX9, SPAG5, SPARC, SPC24, SPINK5, ST3GAL1, STIL, STON1, STON2, SUCLG2, SULF1, SYDE1, SYNJ2, TACC3, TAF4B, TAFA4, TAGLN, TAL1, TCEAL5, TCF7L1, TCIM, TEAD2, TEAD3, TEAD4, TENT5B, TESK2, TEX15, TFAP2B, TFAP2D, TFAP4, TFDP2, TFPI, TGFBI, TGFBR3, TGIF1, TGIF2, THBS1, TICRR, TIMELESS, TJP2, TK1, TKTL1, TLN1, TMC1, TMEM123, TMEM220, TMEM31, TMEM63A, TMSB15B, TMT1A, TNFRSF10D, TNFRSF1B, TOGARAM1, TONSL, TOP2A, TP53I3, TPM2, TPX2, TRABD2A, TRABD2B, TRIM48, TRIM56, TRIM59, TRIM65, TRIM71, TRIP6, TROAP, TRPC5, TRPV3, TSPAN2, TTF2, TTK, TTN, TTYH2, TYMS, TYW3, UACA, UBE2C, UGT2B7, USP44, VGLL3, VIM, VRK2, VXN, WDHD1, WDR62, WDR76, WEE1, WWTR1, XRCC2, YAP1, YBX3, ZBTB7B, ZC3H12A, ZC3HAV1, ZCCHC24, ZFP36L1, ZFP36L2, ZNF114, ZNF367, ZNF578, ZNF717, ZNF724, ZWINT
Column: DataSheet2.XLSX-9-COL14A1
Caption: Click here for additional data file

Paper: PMC8554124 (part 3 of 20)
